Source: Rummagene, which extracts columns of genes from supplementary tables. Genes are given as human symbols even where the study used another organism, and not in the table's order.

Genes (5): BARD1, BRIP1, KDR, MUC6, TP53
Column: ol-29-01-14806.nxml-Table_I-Gene

Paper: PMC11602826
